Gene lists read by software from the paper's tables and supplementary files (Rummagene). Names were converted to human gene symbols, whatever the organism studied; row order is not kept.

Genes (12): HSPA12A HSPA12B HSPA13 HSPA14 HSPA1A HSPA1B HSPA2 HSPA4 HSPA5 HSPA6 HSPA8 HSPA9
Column: fonc-11-749673.nxml--Unnamed_0
Caption: showed no association to age, gender, TNM stage, pathologic stage, and CEA level ( **Table 1**)  Correlation of HSPA family expression with clinical pathological characteristics in colon cancer analyzed by Logistic regressionHSPA1AGender (Male vs.Female)T stage (T3&T4 vs.T1&T2)N stage (N1&N2 vs.N0)M stage (M1 vs.M0)CEA level (>5ng/ml vs.<=5ng/ml)HSPA1BCEA level (>5 vs.<=5)HSPA2HSPA4HSPA5HSPA6HSPA7HSPA8HSPA9HSPA12AHSPA12BHSPA13HSPA14

Paper: PMC8576338
